Source: Rummagene, which extracts columns of genes from supplementary tables. Genes are given as human symbols even where the study used another organism, and not in the table's order.

Genes (108): ATF3 BATF BCL11A BCL3 BCLAF1 BDP1 BHLHE40 BRF1 BRF2 CCNT2 CEBPB CHD2 CTBP2 CTCF CTCFL E2F1 E2F4 E2F6 EBF1 EGR1 ELF1 ELK4 ESR1 ETS1 FOSL1 FOSL2 FOXA1 FOXA2 GATA1 GATA2 GATA3 GTF2B GTF2F1 HDAC2 HEY1 HMGN3 HNF4A HNF4G HSF1 IRF1 IRF3 IRF4 JUN JUND KAT2A MAFF MAFK MAX MEF2A MEF2C MXI1 MYC NANOG NELFE NFE2 NFYA NFYB NR2C2 NR3C1 NRF1 PAX5 PBX3 POLR3A POU2F2 POU5F1 PPARGC1A PRDM1 RAD21 REST RFX5 RXRA SETDB1 SIRT6 SIX5 SMARCA4 SMARCB1 SMARCC1 SMARCC2 SMC3 SP1 SP2 SREBF1 SREBF2 SRF STAT1 STAT2 STAT3 SUPT20H SUZ12 TAF1 TAF7 TAL1 TBP TCF12 TCF4 THAP1 USF1 USF2 WRNIP1 XRCC4 YY1 ZBTB33 ZBTB7A ZEB1 ZNF143 ZNF263 ZNF274 ZZZ3
Column: pcbi.1003132.s004.xls-Exp2TF_name_422_txt-TF_Name
Caption: 94 from K562, 37 from HESC and 55 from HEPG2 cell lines, respectively (Suppl. **Table S2**)  The list of 424 ENCODE ChIP-seq experiment for transcription factors.(XLS)  Click here for additional data file

Genes (122): ATF3 BATF BCL11A BCL3 BCLAF1 BDP1 BHLHE40 BRCA1 BRF1 BRF2 CCNT2 CEBPB CHD2 CTBP2 CTCF CTCFL E2F1 E2F4 E2F6 EBF1 EGR1 ELF1 ELK4 EP300 ESR1 ESRRA ETS1 FOS FOSL1 FOSL2 FOXA1 FOXA2 GABPA GATA1 GATA2 GATA3 GTF2B GTF2F1 HDAC2 HDAC8 HEY1 HMGN3 HNF4A HNF4G HSF1 IRF1 IRF3 IRF4 JUN JUNB JUND KAT2A MAFF MAFK MAX MEF2A MEF2C MXI1 MYC NANOG NELFE NFE2 NFKB1 NFYA NFYB NR2C2 NR3C1 NR4A1 NRF1 PAX5 PBX3 POLR3A POU2F2 POU5F1 PPARGC1A PRDM1 RAD21 REST RFX5 RXRA SETDB1 SIN3A SIRT6 SIX5 SMARCA4 SMARCB1 SMARCC1 SMARCC2 SMC3 SP1 SP2 SPI1 SREBF1 SREBF2 SRF STAT1 STAT2 STAT3 SUPT20H SUZ12 TAF1 TAF7 TAL1 TBP TCF12 TCF4 TFAP2A TFAP2C THAP1 TRIM28 USF1 USF2 WRNIP1 XRCC4 YY1 ZBTB33 ZBTB7A ZEB1 ZNF143 ZNF263 ZNF274 ZZZ3
Column: pcbi.1003132.s004.xls-Exp2TF_name_422_txt-HGNC

Paper: PMC3708869
